Paper: PMC9317009
Source: Rummagene, which extracts columns of genes from supplementary tables. Genes are given as human symbols even where the study used another organism, and not in the table's order.

Column: genes-13-01254.nxml--Target_Gene_Pathway
Caption: miRNAs play a prominent role in CC suppression, many of which are listed in **Table 2**  Summary of selected tumor suppressor miRNAs with their functional effect in CCPTK2VEGF and PI3K/AKTAKT/mTORDNMT1-SOCS1/NF-κBP13K/AKT, p38/MAPK and TRPM7IGF-1RSurvivin (BIRC5)Rho-EAmotL1EZH2VEGFABcl-2CXCL6SMAD2ZIC2SIRT1CDC25CCASP3DBMT3aSmad3VEGF
Genes (10): BCL2, CASP3, CDC25C, CXCL6, EZH2, PTK2, SIRT1, SMAD2, VEGFA, ZIC2
